Paper: PMC10323240
Gene lists read by software from the paper's tables and supplementary files (Rummagene). Names were converted to human gene symbols, whatever the organism studied; row order is not kept.

Column: develop-150-201071-s1.pdf-0-IGF1
Caption: line exhibited expression of the pluripotency markers OCT3/4 and SSEA4 in all SOX2ntdTomato-positive cells (**Fig. S1A**)  Click here for additional data file
Genes (31): APP ATP2B1 AZGP1 BCAP29 CAMK2D CCDC68 CCN1 CNMD COL14A1 COL21A1 COL27A1 COL9A1 DCLK1 DTNB EPHA4 EYA4 LRP2 LRRC17 MUC15 NLGN1 NNMT OSBPL1A PRSS8 PTP4A1 RBM47 SDC2 SERPINF1 SFRP1 SPX SYNE2 UBA6

Column: develop-150-201071-s1.pdf-0-S100A6
Caption: line exhibited expression of the pluripotency markers OCT3/4 and SSEA4 in all SOX2ntdTomato-positive cells (**Fig. S1A**)  Click here for additional data file
Genes (33): A2M ANXA1 ANXA5 CALD1 CD63 COL12A1 CRYM EMP1 EMP3 FABP5 FABP7 FN1 IER3 IGFBP3 IGFBP5 IGFBP6 KRT17 KRT7 LGALS3 LMNA MT2A PTN S100A10 S100A11 S100A16 S100A2 SAT1 SQSTM1 TAGLN TNFRSF12A TPM2 TSPO VGF

Column: develop-150-201071-s1.pdf-0-PTGDS
Caption: line exhibited expression of the pluripotency markers OCT3/4 and SSEA4 in all SOX2ntdTomato-positive cells (**Fig. S1A**)  Click here for additional data file
Genes (25): ADAMTS16 ALDH1A1 ALDH1A3 ANXA2 CA2 CAPS CCN2 CLDN4 CLDN8 COXFA4L2 FCGRT FXYD3 GSTP1 IER2 IFITM3 ISG15 KRT17 KRT19 PCSK1N PPP1R15A S100A14 SELENOK SPX TTYH1 WNT2B

Column: develop-150-201071-s1.pdf-0-STMN2
Caption: line exhibited expression of the pluripotency markers OCT3/4 and SSEA4 in all SOX2ntdTomato-positive cells (**Fig. S1A**)  Click here for additional data file
Genes (28): ACTC1 BASP1 C11orf96 CADM1 CALM1 CALM2 CRMP1 ELAVL2 ELAVL4 GAP43 GNG3 INA NEFL NEFM NRN1 PPP1R17 PRPH RGS10 RTN1 S100A10 SCG3 SH3BGRL3 SNCG SST SSTR2 STMN1 TUBB2A TUBB2B

Column: develop-150-201071-s1.pdf-0-TUBA1B
Caption: line exhibited expression of the pluripotency markers OCT3/4 and SSEA4 in all SOX2ntdTomato-positive cells (**Fig. S1A**)  Click here for additional data file
Genes (27): ATAD2 CENPF CENPU CENPW CHEK1 CKS1B DHFR DNAJC9 DUT H2AZ1 HELLS HMGN2 MCM3 MCM4 MCM7 NASP NUSAP1 PCLAF RAD51AP1 RPA3 RRM1 SMC2 SNRPB TK1 TMEM97 UBE2T ZWINT

Column: develop-150-201071-s1.pdf-0-CENPF
Caption: line exhibited expression of the pluripotency markers OCT3/4 and SSEA4 in all SOX2ntdTomato-positive cells (**Fig. S1A**)  Click here for additional data file
Genes (31): ARL6IP1 AURKB BIRC5 CCNA2 CCNB1 CCNB2 CDC20 CDCA8 CDKN3 CKAP2 CKS1B CKS2 GTSE1 H2AX H2AZ1 H4C3 HMGN2 HMMR KIF11 KPNA2 MKI67 NUF2 NUSAP1 SGO2 TMPO TPX2 TUBA1B TUBA1C TUBB UBE2C UBE2T

Column: develop-150-201071-s1.pdf-0-S100B
Caption: line exhibited expression of the pluripotency markers OCT3/4 and SSEA4 in all SOX2ntdTomato-positive cells (**Fig. S1A**)  Click here for additional data file
Genes (32): A2M ANXA5 AP1S2 BCAN CUEDC2 DST EDNRB EMP3 FN1 FTL GPM6B GYPC IFITM2 IFITM3 ITGA6 LGALS1 LGALS3 MT2A NPR3 NRP2 PDLIM4 PLAT PLP1 PLS3 PMEL PMP22 PTPRZ1 SCRG1 SEMA3C SPTBN1 TIMP3 VCAN

Column: develop-150-201071-s1.pdf-0-WNT2B
Caption: line exhibited expression of the pluripotency markers OCT3/4 and SSEA4 in all SOX2ntdTomato-positive cells (**Fig. S1A**)  Click here for additional data file
Genes (24): ADAMTS16 AKAP12 CA2 CDH3 CLDN8 CRABP2 DCC DSEL EFNB2 FAM171B FBN2 FXYD3 GPR155 GSTP1 KRT19 LURAP1L MAL MDK PCSK1N RBMS1 SMC6 SPX TBC1D9 TBL1XR1

Column: develop-150-201071-s1.pdf-0-TFAP2B
Caption: line exhibited expression of the pluripotency markers OCT3/4 and SSEA4 in all SOX2ntdTomato-positive cells (**Fig. S1A**)  Click here for additional data file
Genes (31): ARHGAP29 ARLN CD24 CRABP2 CXCL14 DCN DDIT4 DSC2 EGLN3 FTH1 FTL HAPLN1 KRT19 KRT8 NDRG1 NMB PGK1 PPP1R3B RPL9 RPS13 RPS16 RPS19 RPS20 S100A11 SELENOP SEMA3A SLC16A1 SLC2A1 SLC2A3 UPP1 WSB1

Column: develop-150-201071-s1.pdf-0-MGP
Caption: line exhibited expression of the pluripotency markers OCT3/4 and SSEA4 in all SOX2ntdTomato-positive cells (**Fig. S1A**)  Click here for additional data file
Genes (35): B2M BGN CALD1 CDC42EP5 CDH11 COL12A1 COL1A1 COL1A2 COL3A1 COL5A2 COL6A1 COL6A2 COL6A3 CRYM CTHRC1 CTSC CTSK DCN EDNRA EVA1B FBLN1 IGFBP5 ISLR LGALS1 LUM MATN4 OGN OTOR PDGFRA PENK POSTN PTN TAGLN TPM1 VCAN

Column: develop-150-201071-s1.pdf-0-TTR
Caption: line exhibited expression of the pluripotency markers OCT3/4 and SSEA4 in all SOX2ntdTomato-positive cells (**Fig. S1A**)  Click here for additional data file
Genes (35): ACTA2 CA2 CALB1 CALD1 CDO1 CETN2 CFAP126 CFAP276 CFAP90 CLDN5 CP CXCL14 ENPP2 FLRT3 FOLR1 HSPB1 HTR2C IGFBP7 KIF9 LY6H MEST MLF1 NQO1 PLAC9 PLCG2 PMCH RARRES2 RBP1 S100A6 SPMIP6 SULF1 TAGLN TPM1 TPPP3 TRPM3

Column: develop-150-201071-s1.pdf-0-PCP4
Caption: line exhibited expression of the pluripotency markers OCT3/4 and SSEA4 in all SOX2ntdTomato-positive cells (**Fig. S1A**)  Click here for additional data file
Genes (34): ABCA5 ATP1B1 C1orf232 CALCOCO2 CCER2 CD164L2 CETN2 CFAP144 CIB2 CRIP3 CXCL14 GPX2 GRXCR1 HK1 LMO7 METRN MINDY4B MT-ND4L MYO15A MYO6 OTOF PAK3 PGM2L1 PLS1 PPP1R27 RBM24 S100A13 SHTN1 SNCG STARD10 TJAP1 TMEM183A TST UQCRQ

Column: develop-150-201071-s1.pdf-1-d20
Caption: line exhibited expression of the pluripotency markers OCT3/4 and SSEA4 in all SOX2ntdTomato-positive cells (**Fig. S1A**)  Click here for additional data file
Genes (94): ARL6IP1 ASPM ATAD2 ATAD5 AURKA AURKB BIRC5 BRCA1 BRCA2 CCNA2 CCNB1 CCNB2 CDC20 CDC6 CDCA3 CDCA8 CDK1 CDKN3 CENPA CENPE CENPF CENPH CENPK CENPU CENPW CHAF1A CHEK1 CKAP2 CKS1B CKS2 CLSPN DEK DHFR DLGAP5 DNAJC9 DNMT1 DUT ECT2 FAM111B FANCI FEN1 GGCT GINS2 GTSE1 H1-1 H2AX H2AZ1 H4C3 HELLS HMGB2 HMGB3 HMGN2 HNRNPAB KIF11 KIF20B KNL1 KPNA2 LMNB1 MAD2L1 MCM3 MCM4 MCM7 MIS18BP1 MKI67 NASP NUF2 NUSAP1 ORC6 PCLAF PCNA PIF1 PLK1 PTTG1 RAD51AP1 RANBP1 RRM1 SGO2 SMC1A SMC2 SMC4 SYNE2 TK1 TOP2A TPX2 TUBA1B TUBA1C TUBB4B TYMS UBE2C UBE2S UBE2T UHRF1 USP1 ZWINT

Column: develop-150-201071-s1.pdf-1-Unnamed_2
Caption: line exhibited expression of the pluripotency markers OCT3/4 and SSEA4 in all SOX2ntdTomato-positive cells (**Fig. S1A**)  Click here for additional data file
Genes (94): A2M ABCA5 ACTC1 AP1S2 ATP1A2 ATP1B3 BASP1 BGN CA9 CALD1 CALM1 CENPV CIB2 CKB COL1A1 COL1A2 COL3A1 DUSP6 EDNRB EMP3 EYA2 EZH2 FRZB GADD45G GKAP1 GYPC H1-3 H1-5 H2AZ1 H4C3 HES5 HES6 HEY1 HEY2 HMGB2 HSPB1 ID3 IFITM2 IFITM3 IGFBP3 INSM1 ITGA4 LAMA4 LGALS1 LUM MCAM MFAP4 MIA MT2A NEFM NEUROD1 NEUROD4 NEUROG1 NNAT NR2F1 NRN1 NRP2 PCBP4 PEG10 PLAT PMP22 PPP1R14A PPP1R17 PRDX1 PTN PTX3 RGCC RGS10 RND3 RPS15 RPS27L S100A10 S100A6 S100B SCRG1 SFRP1 SH3BGRL3 SHD SNAI2 STMN1 SUSD2 TFAP2B TIMP3 TMSB4X TNC TPM2 TTYH1 TUBA1B TWIST1 UBE2S VCAN VEGFD WWTR1 ZEB1

Column: develop-150-201071-s1.pdf-1-Unnamed_3
Caption: line exhibited expression of the pluripotency markers OCT3/4 and SSEA4 in all SOX2ntdTomato-positive cells (**Fig. S1A**)  Click here for additional data file
Genes (93): A2M ADAMTS1 ADGRL3 ANK3 ANKH AP1S2 APP ARPC1B ATP2B1 BCAN BRICD5 CALB1 CAMK2D CLDN8 CNTN3 CNTN4 COL11A1 COL14A1 COL1A1 COL1A2 COL5A2 CRABP1 CUEDC2 DOC2B DST EDNRB ERBB3 FRZB FTL GAS1 GJC3 HEY1 ID3 IFITM2 IFITM3 IGFBP5 IRX1 IRX2 ITGA4 KCTD12 KIDINS220 LAMA4 LGALS1 LMO3 LMO4 LRP2 LRRN3 LSAMP LTBP1 MCAM MIA MOXD1 MPZ NOAZFP NPR3 NR2F1 NREP OC90 OSBPL1A OTOL1 OTX2 PAG1 PAX2 PDE5A PHACTR3 PLAT PLP1 PLS3 PMEL PMP22 POSTN PTN PTPRZ1 RDH10 ROBO2 S100B SCRG1 SEMA3C SNTB1 SPP1 SPX SYNE2 TBX1 TBX3 TIMP1 TIMP3 TPM2 TRIM24 VCAN VIM WFDC2 WWTR1 ZEB2

Column: develop-150-201071-s1.pdf-1-Unnamed_4
Caption: line exhibited expression of the pluripotency markers OCT3/4 and SSEA4 in all SOX2ntdTomato-positive cells (**Fig. S1A**)  Click here for additional data file
Genes (96): ADAMTS16 AKAP12 ALDH1A1 ALDH1A3 APOE ARL6IP1 ASPM AURKA AURKB BIRC5 CA2 CCN1 CCN2 CCNA2 CCNB1 CCNB2 CDC20 CDCA3 CDCA8 CDK1 CDKN3 CENPA CENPE CENPF CITED1 CKAP2 CKS1B CKS2 CLDN3 CLDN4 COL9A3 DACH1 DLGAP5 DSEL ECT2 EGR1 EGR2 EPCAM EPHA7 FAM171B FBN2 FBXO2 FOS FOSB GPR155 GSTP1 GTSE1 H2AX H2AZ1 H4C3 HES1 HMGB2 HMGB3 HMGN2 HMMR ID1 IER2 JAG1 JUNB KIF11 KIF20B KPNA2 KRT19 LDB2 LMX1A LURAP1L MAD2L1 MAL MIS18BP1 MKI67 MSX2 NFIA NR4A1 NUF2 NUSAP1 PCSK1N PLK1 PTTG1 RASSF6 RSPO3 S100A1 SEMA6A SGO2 SMC6 TBC1D9 TBX2 TOP2A TPX2 TTYH1 TUBA1B TUBA1C TUBB4B UBE2C UBE2S WNT2B ZFP36L2

Column: develop-150-201071-s1.pdf-1-d30
Caption: line exhibited expression of the pluripotency markers OCT3/4 and SSEA4 in all SOX2ntdTomato-positive cells (**Fig. S1A**)  Click here for additional data file
Genes (93): ACSM3 ANXA1 ANXA2 ARHGAP29 ARLN BASP1 BEX1 C11orf96 CADM1 CALM1 CALM2 CAST CKB COXFA4L2 CRABP2 CRMP1 CXCL14 CXCR4 DCN DCX DDIT4 DSC2 EGLN3 ELAVL2 ELAVL3 ELAVL4 FREM2 FTH1 GABRP GAP43 GKAP1 GNG3 GRIA4 HES6 IFI6 IGFBP5 INA INSM1 ISL1 KIF5C KRT18 KRT19 KRT8 MAL2 MAP1B MEIS2 MLLT11 MT2A MUC15 NEFL NEFM NEUROD1 NHLH1 NNAT PBX1 PCBP4 PDGFA PDGFC PDGFD POU4F1 PPP1R14A PPP1R17 PPP1R3B PRPH PTPRO RGS10 RTN1 S100A10 S100A11 S100A6 SCG3 SELENOP SEMA3D SEMA3E SH3BGRL3 SLC2A1 SLC2A3 SNCG SST STMN1 STMN2 STMN4 TAGLN3 TFAP2A TFAP2B TPM1 TUBA1A TUBB2A TUBB2B UPP1 VEGFA WNT6 ZFP36L1

Column: develop-150-201071-s1.pdf-1-Unnamed_7
Caption: line exhibited expression of the pluripotency markers OCT3/4 and SSEA4 in all SOX2ntdTomato-positive cells (**Fig. S1A**)  Click here for additional data file
Genes (96): ATAD2 ATAD5 BRCA1 CALD1 CDC42EP5 CDH11 CENPH CENPK CENPM CENPU CENPW CHEK1 CKS1B CLMP CLSPN COL1A1 COL1A2 COL3A1 COL6A2 COLEC12 CPED1 CRABP1 CRYM CSRP2 CTSC CTSK CYP1B1 DAB2 DEK DHFR DNAJC9 DNMT1 DUT EDNRA EMP3 EVA1B FAM111B FEN1 FN1 FOXC1 FRZB GGCT GINS2 H1-1 H2AZ1 H4C3 HELLS HMGA1 HMGB2 HMGN2 IGFBP7 ISLR LGALS1 LUM MAD2L1 MCM3 MCM4 MCM7 MGP MXRA5 NASP OLFML3 ORC6 PCDH18 PCLAF PCNA PCOLCE PDGFRA PMP22 PRRX1 PRRX2 PTN RAD51AP1 RAMP2 RANBP1 RPA3 RRM1 RRM2 S100A11 TGFBI TK1 TMEM97 TMPO TMSB15A TPM1 TPM2 TUBA1B TWIST1 TYMS UBE2T UHRF1 USP1 VCAN ZIC1 ZIC2 ZWINT

Column: develop-150-201071-s1.pdf-1-Unnamed_8
Caption: line exhibited expression of the pluripotency markers OCT3/4 and SSEA4 in all SOX2ntdTomato-positive cells (**Fig. S1A**)  Click here for additional data file
Genes (95): ADAMTS16 ANXA2 ARL6IP1 ASPM ATF3 AURKB BTG2 CA2 CAPS CCNB1 CCNB2 CD9 CDC20 CDK1 CDKN3 CEBPD CENPE CENPF CENPW CITED1 CKS1B CKS2 CLDN3 CLDN4 CLDN8 COMT DACH1 DLGAP5 DNAJB1 DUT EGR1 EGR2 FAM171B FOS FOSB FXYD3 GADD45B GPR155 GSTP1 H1-1 H1-2 H1-3 H1-5 H2AX H2AZ1 H4C3 HES1 HES4 HMGB1 HMGB2 HMGN2 IER2 IFITM3 IGFBP7 JUN JUNB JUND KIF20B KRT17 KRT19 MAD2L1 MAFF MAL MKI67 MYH11 NPY NR4A1 NUSAP1 PCLAF PCNA PCSK1N PPP1R15A PTGDS PTTG1 RARRES2 SMC2 SMC4 SPP1 TBC1D9 TBX3 TK1 TMSB15A TOP2A TPX2 TUBA1B TUBA1C TUBB TUBB4B TYMS UBE2C UBE2S UBE2T VAMP8 WNT2B ZFP36

Column: develop-150-201071-s1.pdf-1-Unnamed_10
Caption: line exhibited expression of the pluripotency markers OCT3/4 and SSEA4 in all SOX2ntdTomato-positive cells (**Fig. S1A**)  Click here for additional data file
Genes (95): AATF ADAMTS1 ADGRL3 ANK3 ANXA2 APOE APP ASNS ASS1 ATF5 ATP2B1 BNIP3 BRICD5 CA10 CALB1 CAMK2D CDH7 CEBPB CITED1 CNMD COL14A1 COL21A1 COXFA4L2 CRHBP DCLK1 DDIT3 DDIT4 DTNB EIF1 EIF4EBP1 EMX2 ENO1 EYA4 FAM162A GAPDH GAS1 HERPUD1 HES4 HSBP1L1 IGF1 IGFBP2 KCTD12 KLF5 KRT18 KRT19 KRT8 LDHA LGALS3 LRP2 LRRN3 LTBP1 MDK MTHFD2 MUC15 NDNF NELL2 NLGN1 NOAZFP NREP NUPR1 NXPH4 ODC1 OSBPL1A OTX2 P4HA2 PFKP PGK1 PLAAT1 PSAT1 PTGDS PTP4A1 RBM47 RBP1 RDH10 RNF187 S100A14 SERPINE2 SERPINF1 SFRP1 SHMT2 SLC16A3 SLC2A1 SLC3A2 SMOC2 SOX11 STC2 SULF1 SYNE2 SYT1 TNNT1 TRIB3 UBA6 UGT8 VEGFA ZFYVE16

Column: develop-150-201071-s1.pdf-1-d40
Caption: line exhibited expression of the pluripotency markers OCT3/4 and SSEA4 in all SOX2ntdTomato-positive cells (**Fig. S1A**)  Click here for additional data file
Genes (93): ADAMTS9 ALCAM ALDH1A3 ANXA1 AP1S2 ARPC1B ATP2C1 BCAN BCHE BEX1 BRICD5 BRIP1 CADM1 CD24 CDH19 COL5A2 CRABP1 DCLK1 DCT DST EDNRB EPHA7 ERBB3 FBXO2 FOXD3 FZD7 GAS7 GPM6B GYPC IFI44L IRX3 IRX5 ITGA4 LGALS1 LITAF LPL LRRC17 LY6H MARCKS MEF2C MIMS2 MITF MLANA MMP17 MOXD1 MPZ MUC15 NEDD4L NFIA NFIB NNAT OTOGL OTOL1 PHACTR3 PKDCC PLAT PLP1 PLS3 PMEL POSTN PTPRZ1 RASSF6 RGMB RIMS2 S100A1 S100A10 S100A13 S100B SCG5 SCRG1 SCX SIX1 SLITRK6 SOX11 SOX4 SPARC SPARCL1 SPOCK1 SPTBN1 TBX2 TCF4 TFAP2B TGFB2 TGFBR2 TMOD1 TRIM2 TSC22D4 TYRP1 UCHL1 USH1C VCAN ZBTB20 ZEB2

Column: develop-150-201071-s1.pdf-1-Unnamed_13
Caption: line exhibited expression of the pluripotency markers OCT3/4 and SSEA4 in all SOX2ntdTomato-positive cells (**Fig. S1A**)  Click here for additional data file
Genes (96): BASP1 BEX1 C11orf96 CADM1 CALD1 CALM1 CDC42EP5 CDH11 CKB COL11A1 COL12A1 COL1A1 COL1A2 COL2A1 COL3A1 COL6A2 COL9A1 COL9A2 CRABP1 CRMP1 CRYM CTHRC1 CTSC CTSK DCN DCX ELAVL2 ELAVL3 EMP3 EPYC EVA1B FABP7 FN1 FOXC1 FRZB GAP43 GDF10 GKAP1 GNG3 HAPLN1 HES6 IL11RA INSM1 ISL1 ISLR JPT1 KIF5C LGALS1 LUM MAP1B MATN1 MATN4 MGP MLLT11 NEFL NEFM NEUROD1 NNAT NRXN1 OGN PCBP4 PCOLCE PDGFRA PENK PMP22 POSTN POU4F1 PPP1R14A PPP1R17 PRPH PRRX1 PRRX2 PTN RGS10 RTN1 S100A10 S100B SCG3 SERPINH1 SFRP2 SH3BGRL3 SHOX2 SNCG SSTR2 STMN1 STMN2 STMN4 TAGLN3 TPM2 TSC22D1 TUBA1A TUBB2A TUBB2B TWIST1 UCHL1 VCAN

Column: develop-150-201071-s1.pdf-1-Unnamed_14
Caption: line exhibited expression of the pluripotency markers OCT3/4 and SSEA4 in all SOX2ntdTomato-positive cells (**Fig. S1A**)  Click here for additional data file
Genes (95): AATF ABCA5 ADAMTS1 ADGRL3 ANK3 ANKH APP ATP13A5 ATP2B1 AZGP1 BASP1 BCAP29 BEX1 BMP7 BRICD5 CADM1 CALB1 CALM1 CAMK2D CIB2 CKB CNMD COG5 COL14A1 COL21A1 CRHBP CRMP1 DCX DTNB ELAVL4 EYA4 GAP43 GAS1 GJC3 GKAP1 GNG3 GRIA2 GSC HES5 HES6 IGF1 INSM1 KCTD12 LIMCH1 LPGAT1 LRATD2 LRP2 LRRN3 LTBP1 MAP1B MDK MLLT11 NEFL NEFM NELL2 NEUROD1 NHLH1 NHSL1 NLGN1 NNAT NNMT NRXN1 OC90 OSBPL1A OTX2 PCBP4 PCP4 PPP1R14A PPP1R17 RBM47 RPRM RTN1 RUNX1T1 SCG3 SELENOM SERPINF1 SFRP1 SH3BGRL3 SHOX2 SLCO1A2 SMOC2 SPX SSTR2 STMN1 STMN2 STMN4 SVIL SYNE2 SYT1 TAGLN3 TMCC3 TUBA1A TUBB2A TUBB2B UBA6

Column: develop-150-201071-s1.pdf-1-Unnamed_16
Caption: line exhibited expression of the pluripotency markers OCT3/4 and SSEA4 in all SOX2ntdTomato-positive cells (**Fig. S1A**)  Click here for additional data file
Genes (93): A2M ADGRG2 AGR2 ALCAM ALDH1A1 ALDH1A3 AP1S2 ARL4C ATP2C1 BCAN BRIP1 CAV1 CD9 CDH19 COL1A2 COL2A1 COL4A1 COL5A2 COL9A2 CRABP1 DCT EDNRB EFHD1 EMP3 EPB41L2 EPHA7 ETS2 EYA1 FAM171B FN1 FTL GAS7 HEY1 IFI16 IFITM2 IFITM3 IGFBP5 IRX3 ITGA8 ITM2B LAMA4 LGALS1 LGALS3 LITAF MIA MIMS2 MLANA MPZ MYH11 NEDD4L NFIB NGFR NR2F1 NRP2 NUPR1 OTOL1 PDGFC PDLIM4 PKDCC PLAT PLP1 PMEL PMEPA1 PMP22 PTPRZ1 RASSF6 RDH10 RGMB ROR1 S100A1 S100A10 S100A13 S100A6 S100B SCG5 SCX SERPINE2 SLITRK5 SMC6 SPP1 SPTBN1 SSX2IP TBX2 TGFB2 TIMP3 TMOD1 TRDN TRIM2 TSC22D4 USH1C VCAN ZBTB20 ZEB2

Column: develop-150-201071-s1.pdf-1-d50
Caption: line exhibited expression of the pluripotency markers OCT3/4 and SSEA4 in all SOX2ntdTomato-positive cells (**Fig. S1A**)  Click here for additional data file
Genes (87): ANXA1 ANXA2 AQP3 ARC AREG ATF3 BTG2 CA2 CEBPD CITED1 CLDN4 CXCL14 CXCL8 DACH1 DDIT3 DSC2 DSP DUSP1 DUSP5 EGR3 ELF3 FOSB GADD45B GPRC5A HERPUD1 HES4 HMGA1 HSPA5 ID4 IDI1 IGFBP3 IGFBP6 INSIG1 ISG15 ITPKC JUN JUND KLF6 KRT13 KRT15 KRT17 KRT18 KRT19 KRT5 KRT6A KRT6B KRT7 KRT8 KRTAP2-3 LAMC2 MAFF MSMO1 MYH11 NR4A1 NR4A3 PHLDA2 PLAU PLAUR PMAIP1 PPP1R14B PPP1R15A PTGDS S100A10 S100A11 S100A14 S100A16 S100A2 S100A6 S100A8 S100A9 SAT1 SELENOK SERPINB2 SFN SLPI SPP1 SPRR1B SPRR3 TACSTD2 TAGLN TAGLN2 TBC1D9 TM4SF1 TNFRSF12A VGF VMP1 ZFP36

Column: develop-150-201071-s1.pdf-1-Unnamed_17
Caption: line exhibited expression of the pluripotency markers OCT3/4 and SSEA4 in all SOX2ntdTomato-positive cells (**Fig. S1A**)  Click here for additional data file
Genes (90): A2M ACTA2 ATP1A2 B2M BGN CCL2 CDC42EP5 CDO1 CEBPD CKB CLU CNTNAP2 COL12A1 COL1A1 COL1A2 COL3A1 COL6A2 COL6A3 COLEC12 CRYM CTHRC1 CXCL14 CXCR4 CYP1B1 DCN DES EDNRB EFNB3 EMP3 EVA1B FABP5 FABP7 FBLN1 FEZ1 FJX1 FN1 FOXC1 FRZB GAP43 GPM6B HES5 ID4 IER3 IFITM2 IFITM3 IGFBP5 IL17RD ISLR LAMA4 LGALS1 LY6H LYPD1 MAP1B MEST METRN MGP MSX1 MT2A OGN OTOR PCOLCE PEG10 PENK PLAAT3 PLTP POSTN PRRX1 PTN RIPPLY3 RSPO3 S100B SERPINE2 SOX2 SPARCL1 TLE4 TM4SF1 TNNC1 TNNT1 TPBG TPM1 TPM2 TRPM3 TTR TUBA1A TUBB2A VCAN WLS WWTR1 ZIC1 ZIC2

Column: develop-150-201071-s1.pdf-1-Unnamed_19
Caption: line exhibited expression of the pluripotency markers OCT3/4 and SSEA4 in all SOX2ntdTomato-positive cells (**Fig. S1A**)  Click here for additional data file
Genes (50): ARL6IP1 ASPM BIRC5 CCNB1 CCNB2 CDC20 CDK1 CDKN3 CENPE CENPF CENPW CKAP2 CKS1B CKS2 DLGAP5 GTSE1 H1-1 H1-2 H1-3 H1-5 H2AX H2AZ1 H4C3 HMGB2 HMGN2 HMMR KIF11 KIF20B KPNA2 MAD2L1 MIS18BP1 MKI67 MXD3 NUF2 NUSAP1 PCLAF PTTG1 SGO2 SMC2 SMC4 TMSB15A TOP2A TPX2 TUBA1B TUBB TUBB4B TYMS UBE2C UBE2S UBE2T

Column: develop-150-201071-s1.pdf-1-Unnamed_20
Caption: line exhibited expression of the pluripotency markers OCT3/4 and SSEA4 in all SOX2ntdTomato-positive cells (**Fig. S1A**)  Click here for additional data file
Genes (91): ABCA5 ALDH1A1 APP ARL4C ATF3 ATF5 ATP1B1 AZGP1 BEX1 BNIP3 C1orf232 CALCOCO2 CALM2 CCER2 CCN1 CCN2 CD164L2 CDKN1C CETN2 CFAP144 CIB2 CLDN3 CLDN4 CLDN9 CNMD COL11A1 COL9A1 COXFA4L2 CPXM2 DDHD1 DDIT3 EGR1 EPCAM FOS FOSB GADD45B GPX2 GRXCR1 HERPUD1 HES1 HES6 HK1 HSP90AA1 IER2 IRX2 ISG15 ITM2B KIF21A LDHA LMO7 LRP2 MARCKSL1 METRN MINDY4B MT-CYB MT-ND2 MUC15 MYO15A MYO6 NNAT NR2F1 NRN1 NUPR1 OC90 OTOF P4HA1 PAK3 PAX2 PCP4 PLIN5 POU4F3 PPP1R27 PTGDS RBM24 RSPH1 SCGB2A1 SCX SHTN1 SMPX SNCG SPP1 SPX STARD10 SYNE2 TGFB2 THBS1 TJAP1 TMEM183A TST TUBB4B VEGFA

Column: develop-150-201071-s1.pdf-1-Unnamed_21
Caption: line exhibited expression of the pluripotency markers OCT3/4 and SSEA4 in all SOX2ntdTomato-positive cells (**Fig. S1A**)  Click here for additional data file
Genes (83): A2M ANXA5 AP1S2 APOE ATP1A2 B2M BGN CALD1 CAVIN3 CDH19 CLIC4 CLU COL1A1 COL1A2 COL3A1 COL5A2 COL6A3 COL8A1 COX6C CRABP1 CRYM CST3 CTHRC1 DST EDNRA EDNRB EMP3 FABP5 FGL2 FN1 FRZB FTL GAP43 GPC1 H2AJ HEY1 HSPB1 ID3 IFITM2 IFITM3 ITGA6 ITGB8 LAMA4 LGALS1 LGALS3 LMO4 MGP MPZ MT2A MT3 NKAIN4 NRP2 PDLIM4 PLAAT3 PLP1 PMEPA1 PMP22 POSTN PRRX1 PTN PTPRZ1 QKI RDX RHOC RPL36 RPS18 S100A10 S100A6 S100B SEMA3C SERPINE2 SESN3 SLC1A3 SPP1 TIMP2 TIMP3 TMSB10 TPM2 TSC22D1 VCAN VIM WWTR1 ZEB2

Column: develop-150-201071-s1.pdf-1-d60
Caption: line exhibited expression of the pluripotency markers OCT3/4 and SSEA4 in all SOX2ntdTomato-positive cells (**Fig. S1A**)  Click here for additional data file
Genes (94): AGR2 AGT ALDH1A3 ANKRD1 ARC ATF3 BASP1 BBLN BEX1 BRICD5 BTG2 CALM1 CALR CCN1 CKB CLDN4 CLU CNMD CNTNAP2 COL9A1 COL9A2 COL9A3 EGR1 ELF5 EPCAM FABP5 FABP7 FAM107A FBXO2 FOS FOSB FRZB GAP43 GAS1 GKAP1 GNG3 GPM6A GPM6B HES1 HSP90B1 ID4 IER2 ITGA8 ITM2B JUN JUNB LY6H MAP1B METRN MIA MLLT11 NEFM NEUROD1 NNAT NRXN1 OC90 OTOL1 PDIA3 PDIA4 PEG10 PPP1R17 PSIP1 RCN2 RGS4 RPRM RTN1 S100A1 S100A13 SCG5 SELENOM SEPTIN11 SFRP1 SOX4 SPARC SPARCL1 SPON2 SSR4 STMN1 STMN2 STMN4 SVIL SYT11 TMOD1 TMSB4X TRDN TTYH1 TUBA1A TUBB TUBB2A TUBB2B UCHL1 USH1C WFDC2 ZBTB20

Column: develop-150-201071-s1.pdf-1-Unnamed_22
Caption: line exhibited expression of the pluripotency markers OCT3/4 and SSEA4 in all SOX2ntdTomato-positive cells (**Fig. S1A**)  Click here for additional data file
Genes (96): ANKRD1 ANXA1 ANXA2 ARL6IP1 ASPM ATAD2 BIRC5 CCNB1 CCNB2 CCND1 CDC20 CDK1 CDKN3 CENPE CENPF CKAP2 CKS1B CKS2 CLDN4 CLDN6 CLDN7 CRABP2 CRYAB CTSV DEK DLGAP5 DSC2 DSP ELF3 EMP1 EZR H1-1 H1-2 H1-3 H1-4 H1-5 H2AC11 H2AC12 H2AC20 H2AZ1 H2BC9 H3C2 H3C8 H4C3 HMGA1 HMGB2 HMGN2 IGFBP3 IGFBP6 KLF6 KPNA2 KRT17 KRT18 KRT19 KRT7 KRT8 KRTAP2-3 LAMB3 LCN2 LGALS3 MKI67 NUSAP1 OCIAD2 PCLAF PFN1 PHLDA2 PPP1R14B PTTG1 S100A10 S100A11 S100A14 S100A16 S100A2 S100A6 SAT1 SFN SH3BGRL3 SLPI SMC4 STMN1 TACSTD2 TAGLN TIMP1 TM4SF1 TMPO TMSB10 TNFRSF12A TOP2A TPX2 TUBA1B TUBB TUBB4B TXN TYMS UBE2C VGF

Column: develop-150-201071-s1.pdf-1-Unnamed_23
Caption: line exhibited expression of the pluripotency markers OCT3/4 and SSEA4 in all SOX2ntdTomato-positive cells (**Fig. S1A**)  Click here for additional data file
Genes (50): ACTA2 CA2 CALB1 CALD1 CAPS CDO1 CETN2 CFAP126 CIMAP3 CLDN5 CLU COLEC12 CP CXCL14 DNALI1 ENPP2 FLRT3 FOLR1 FTH1 GRM8 HSBP1 HSPB1 HTR2C IGFBP7 KIF9 LY6H MEST MLF1 MORN2 MSX1 MYL9 OTX2 PCP4 PCSK1N PLAC9 PLTP PMCH PRND PRNP RARRES2 RBP1 SPMIP6 SULF1 TAGLN TPBG TPM1 TPPP3 TRPM3 TTR WLS

Column: develop-150-201071-s1.pdf-3-Target
Caption: line exhibited expression of the pluripotency markers OCT3/4 and SSEA4 in all SOX2ntdTomato-positive cells (**Fig. S1A**)  Click here for additional data file
Genes (18): ANXA4 CALB2 DACH1 FBXO2 GATA3 INSM1 LRP2 MYO6 MYO7A PAX2 PAX8 PCP4 POU4F3 S100A6 S100B SOX2 SPARCL1 ZBBX
